Gene lists read by software from the paper's tables and supplementary files (Rummagene). Names were converted to human gene symbols, whatever the organism studied; row order is not kept.

Genes (5): DNPEP RYR1 SRPK3 TNNT3 YBX3
Column: jnd-10-jnd230026.nxml--Gene

Paper: PMC10578209
